Paper: PMC10258994
Gene lists read by software from the paper's tables and supplementary files (Rummagene). Names were converted to human gene symbols, whatever the organism studied; row order is not kept.

Column: 40478_2023_Article_1583.pdf-6-BAI1
Genes (5): C5AR1, CD36, LRP1, CCR2, SCARB1

Column: 40478_2023_Article_1583.pdf-7-Unnamed_5
Genes (9): SCARB1, LRP1, CD68, CD36, MRC1, AXL, ADGRB1, FCGR1A, CD163
